Source: Rummagene, which extracts columns of genes from supplementary tables. Genes are given as human symbols even where the study used another organism, and not in the table's order.

Genes (190): YLPM1, MATR3, SETD2, PQBP1, EFTUD2, PABPC1, SRRM4, BRD9, SNW1, ERH, CRNKL1, HNRNPA2B1, TRA2A, PRPF19, IGF2BP1, DHX8, LSM3, SRPK1, ARGLU1, HNRNPH3, SRSF6, PPIG, GPATCH4, PPIH, RBMX, ZCCHC8, H1-5, NCBP3, CSNK2A2, CACTIN, ZC3H11A, STRBP, SKP1, PRPF38A, SRSF9, SF3B3, YBX1, BUD13, SNRPD2, WBP11, RBM23, CPSF6, VCP, SF3B5, NCBP1, TFIP11, ZC3H14, FYTTD1, PNN, ZNF326, PRPF6, FBXW11, PPIE, HNRNPAB, LSM4, DDX41, CLK1, SNRNP40, THOC5, LSM2, POLDIP2, SNRPD1, DDX42, CCAR1, SNRPN, SYF2, CWC15, SRSF3, HNRNPM, SRSF4, PRPF3, H2BC21, PIP4K2A, MKRN2, SART1, HNRNPUL2, SAP18, SRSF7, SRSF1, SF3B2, LSM7, ZNF638, CDC40, LSM5, XAB2, IK, SRSF10, BUD31, YBX3, PRP4K, U2AF1, ENY2, DDX50, WDR12, FIP1L1, SF3A3, CCDC106, AKAP17A, MFAP1, RNPC3, PAXBP1, HNRNPC, SNIP1, RSBN1, SMU1, CCDC9, SCAF1, FMR1, H1-2, CHERP, SRRM2, CAAP1, HNRNPUL1, LSM8, PHF5A, LUC7L, CUL1, H2AC20, GPATCH1, SRSF8, U2AF2, BCLAF1, C1orf35, CDK13, SNRPA1, USP42, CPSF4, MAGOHB, SF3B1, SF3A1, STEEP1, SRSF11, POLR2I, CLK4, ISY1, LUC7L2, RBM22, CDC5L, RALY, SF3A2, RBM39, TRA2B, RNPS1, SNRPD3, NKAP, DHX35, TAF15, PRPF8, EIF4A3, THOC2, SF3B6, GPATCH8, THOC7, SF3B4, CSNK2B, THOC3, PRPF4, AQR, DHX15, CSNK2A3, TSPYL1, SNRNP200, RBMX2, H2AX, LUC7L3, SON, ACIN1, HNRNPDL, ZC3H18, U2SURP, SRRM1, SNRNP70, NCBP2, THRAP3, RBM14, ZMAT2, RBMXL1, CTCF, PABPN1, SCAF11, EWSR1, CLK2, CCNK, ZC3H3, CHTOP, WBP4, RBM8A, NFKBIL1, NKAPD1, BTRC
Column: krnb-17-01-1667214-s001.docx-1-Names
Caption: Supplemental Material

Paper: PMC6948980
